Gene lists read by software from the paper's tables and supplementary files (Rummagene). Names were converted to human gene symbols, whatever the organism studied; row order is not kept.

Genes (60): ADAR, ARHGEF12, ARIH2, BASP1, BCL11A, CACNA2D3, CALM2, CANX, CAPRIN1, CCND1, CCR6, CHST1, CXXC5, DCLK2, DNAJB9, ELFN2, EPN2, ETV5, FBXO21, FOXK1, FTO, GAP43, GPN1, GRSF1, ID1, ITPK1, LIMCH1, LNPK, LSM14A, MBP, MKLN1, NBL1, NUDCD3, OLIG1, PCDH17, PEPD, PHYHIPL, PI4KA, PLEKHA2, PLP1, PNPLA6, PPP1R7, PPP2R2A, PPP2R2C, PTP4A2, RAB10, RASL11B, RCC2, RGL1, RPS6KA2, SCAP, SELENOT, SETD3, SRSF2, SSBP2, SYT11, TAF15, TEX2, TNFRSF21, WASL
Column: mmc3.docx-0-Gene
Caption: Supplementary data 3

Genes (181): ABHD14A, ACTB, ADAP1, ADAR, AFAP1L2, ARHGEF12, ARIH2, ARPC2, ATP6V0C, BANF1, BASP1, BAZ1B, BBS1, BCL11A, BOP1, BRSK1, BSCL2, BUB3, CACNA2D3, CALM2, CALM3, CAMKV, CANX, CAPRIN1, CCND1, CCR6, CDC16, CETN2, CHST1, CIB1, CIPC, COL16A1, COX7A1, CWF19L1, CXXC5, DBNL, DCAKD, DCLK2, DCTN1, DENND5A, DGUOK, DNAJB9, DNM1, DUSP1, DUSP3, DYNC1H1, EEF2, EIF3K, ELFN2, EPN2, ETV5, EXOC3, EXOC7, FAM131A, FBXO21, FOXK1, FTO, GALNT16, GAP43, GAPDH, GNPDA1, GPN1, GRIPAP1, GRM3, GRSF1, GTF2E2, GTF3A, HNRNPM, INKA2, ITPK1, JAKMIP3, KCTD12, KCTD2, KIAA0319, LAMTOR5, LIMCH1, LNPK, LRRC49, LRRN3, LSM14A, LYRM1, LZTR1, MAPK3, MAPRE2, MARCKSL1, MBP, MED19, MICU1, MKLN1, MLF2, MPPE1, MPRIP, MRPL41, MRPL43, MT1M, MT1X, MTPAP, MYO18A, NAA20, NBL1, NDUFS3, NFE2L1, NUCB1, NUDCD3, NUDT2, NUP62, OLFM1, OLIG1, ORC5, PCDH17, PDE8B, PDLIM7, PEPD, PEX16, PHF11, PHF5A, PHYHIPL, PI4KA, PLEKHA2, PLP1, PNPLA6, PPP1CA, PPP1R7, PPP2R2A, PPP2R2C, PRR13, PSAP, PTOV1, PTP4A2, QDPR, RAB10, RASL10A, RASL11B, RCC2, RGL1, RMDN3, RNF7, RPAIN, RPF2, RPL3, RPL35A, RPL39, RPL6, RPS3, RPS6KA2, S100A10, SCAP, SCHIP1, SELENOT, SETD3, SEZ6L2, SF3B3, SF3B5, SH3GLB2, SLC9A1, SMARCC2, SND1, SNRPB2, SPATA2, SRSF2, SS18L2, SSBP2, SSU72, STOML2, SYNGR1, SYT11, TAF15, TCEAL3, TEX2, TF, THY1, TMEM14C, TNFRSF21, TOMM34, TSPAN31, TWF2, UBE2I, UNC45A, VCP, VGF, WASL
Column: mmc1.xlsx-Sheet1-Table_S1_DEGs_in_DLPFC_BA46_in_schizophrenia
Caption: Supplementary data 1

Genes (28): ADAR, ARPC2, BAZ1B, BCL11A, CACNA2D3, CCND1, CHST1, DGUOK, DNM1, DUSP1, ETV5, FTO, GAP43, GNPDA1, KIAA0319, MBP, NUP62, PEX16, PI4KA, PNPLA6, QDPR, RNF7, RPS6KA2, SCAP, SRSF2, SSBP2, UBE2I, WASL
Column: mmc5.xls-Functions-Unnamed_3
Caption: Supplementary data 5

Paper: PMC7212302
